Gene lists read by software from the paper's tables and supplementary files (Rummagene). Names were converted to human gene symbols, whatever the organism studied; row order is not kept.

Genes (13): CCN5, CD36, FOXO1, CREM, ZNF423, PPARG, ACSL1, DGAT1, ABHD5, SCD, PDGFRA, KLF3, CEBPA
Column: ijms-25-02520.nxml-Table_1-Genes

Paper: PMC10931733
